Paper: PMC13813606
Gene lists read by software from the paper's tables and supplementary files (Rummagene). Names were converted to human gene symbols, whatever the organism studied; row order is not kept.

Column: v1.xml-Table_7-Gene_name
Genes (12): EIF2AK2 FAM111B ROS1 IFIH1 VEGFB MT-ATP8 RIGI MRPS26 MAN2A1 ARF5 SAMD9 HERC6

Column: v1.xml-Table_8-Gene_name
Genes (11): RSAD2 MMP12 IL12RB2 GPR55 TRERF1 CLDN11 IYD GCNT3 LAX1 ROS1 GPR143

Column: v1.xml-Table_9-Gene_name
Genes (14): RPS20 PPIC CALM2 RPL13 FPGT CD2BP2 CYBA CACTIN PSTPIP1 CD47 SART1 PES1 WASL HINT3
